Paper: PMC11403785
Source: Rummagene, which extracts columns of genes from supplementary tables. Genes are given as human symbols even where the study used another organism, and not in the table's order.

Column: 13020_2024_Article_997.nxml-Table_2-Target_symbol
Genes (9): EGFR, GAPDH, MAPK8, RELA, PPARG, FOS, TNF, PTGS2, CASP3

Column: 13020_2024_Article_997.nxml-Table_2-Encoded_protein
Genes (5): GAPDH, EGFR, PTGS2, MAPK8, CASP3

Column: 13020_2024_997_MOESM1_ESM.docx-0-Target_Symbol
Genes (170): CYP1A1, DIO1, NCOA2, DUSP1, CHRM3, HIF1A, ABCG5, TOP1, MDM2, CYP1A2, IGFBP3, MCL1, CTSD, KCNK10, PRSS1, NR1I3, EGFR, CHRM2, PLSCR1, NOX5, FOS, TP63, NFE2L2, CCL2, REN, PLA2G1B, PLA2G2A, SLC2A4, ADRA2C, SREBF1, NOS3, ACACA, CASP8, NCOA1, DRD3, CYP11A1, PARP1, ABCG8, ALOX15, TNFSF11, NFATC1, NR3C2, NOS2, RASSF1, APP, LCAT, PCNA, XPO1, ALOX5, CDK4, CYP2D6, ADRA1A, PDE10A, NT5E, CYP1B1, BECN1, VEGFA, ICAM1, ALOX12, PLAU, NQO1, CCND1, ESR1, MYC, APOA1, MMP2, HSF1, GSTM1, CDK9, FOXP3, HMGB1, GRIA2, GABRA1, ABCG1, NR1H2, OLR1, BCL2, MGAM, PRKCD, GSK3B, SELP, COL3A1, TEP1, CTRB1, F2, ELK1, FOSL1, APOE, BIRC5, ABCA1, CCNB1, PGR, IRF1, AHR, CHEK1, ACHE, RHO, PDGFB, SLCO1B1, DUOX2, ABCC1, CASP3, CYCS, RUNX2, MAPK8, TYR, PAWR, NR3C1, IGF2, CYP2E1, ERBB2, HK2, RAF1, EIF6, CHRM1, PON1, MAPK9, GSTP1, CRP, SREBF2, APOB, POR, APOD, CORT, RXRB, NPEPPS, MMP9, CASP9, ERBB3, NFKBIA, NR1H3, GATA1, RASA1, CFTR, ABCB11, F7, VCAM1, CETP, PTGER3, IL6, HMGCR, HTR3A, CYP3A4, PTGS2, DHCR24, CASP7, AR, IL10, TNF, CYP7A1, CHEK2, AKR1B1, HSPB1, PRKCA, CAV1, HRH1, RB1, GAPDH, PPARG, ESR2, AHSA1, CDX2, RELA, CYP2B6, PRKCE, PON2, SELE, HMOX1, PSMD3, PTGS1
